Paper: PMC9243087 (part 2 of 3)
Source: Rummagene, which extracts columns of genes from supplementary tables. Genes are given as human symbols even where the study used another organism, and not in the table's order.

Column: 41467_2022_31430_MOESM5_ESM.xlsx-GISTIC2_0-20p13_1
Caption: either had allogeneic stem cell transplants (allo-SCT), or had low tumor purity (<20%) following CD1**3**  Supplementary Data 3
Genes (68): ADAM33, ADISSP, ANGPT4, ATRN, AVP, C20orf141, C20orf202, C20orf96, CENPB, CPXM1, CSNK2A1, DDRGK1, DEFB125, DEFB126, DEFB127, DEFB128, DEFB129, DEFB132, DNAAF9, EBF4, FAM110A, FASTKD5, FKBP1A, GFRA4, GNRH2, HSPA12B, IDH3B, ITPA, MRPS26, NOP56, NRSN2, NSFL1C, OXT, PCED1A, PDYN, PSMF1, PTPRA, RAD21L1, RBCK1, RSPO4, SCRT2, SDCBP2, SIGLEC1, SIRPA, SIRPB1, SIRPB2, SIRPD, SIRPG, SLC4A11, SLC52A3, SNPH, SNRPB, SOX12, SPEF1, SRXN1, STK35, TBC1D20, TCF15, TGM3, TGM6, TMC2, TMEM239, TMEM74B, TRIB3, UBOX5, VPS16, ZCCHC3, ZNF343

Column: 41467_2022_31430_MOESM5_ESM.xlsx-GISTIC2_0-3q27_1
Caption: either had allogeneic stem cell transplants (allo-SCT), or had low tumor purity (<20%) following CD1**3**  Supplementary Data 3
Genes (196): ABCC5, ABCF3, ACAP2, ACTL6A, ACTRT3, ADIPOQ, AHSG, ALG3, AP2M1, APOD, ARL14, ATP11B, ATP13A3, ATP13A4, ATP13A5, B3GALNT1, B3GNT5, BCHE, BCL6, BDH1, C3orf70, C3orf80, CAMK2N2, CCDC39, CCDC50, CEP19, CHRD, CLCN2, CLDN1, CLDN11, CLDN16, CPN2, CRYGS, DCUN1D1, DGKG, DLG1, DNAJB11, DNAJC19, DRC9, DVL3, DYNLT2B, ECE2, ECT2, EHHADH, EIF2B5, EIF4A2, EIF4G1, EIF5A2, EPHB3, ETV5, FAM131A, FAM43A, FBXO45, FETUB, FGF12, FNDC3B, FXR1, FYTTD1, GFM1, GHSR, GMNC, GNB4, GOLIM4, GP5, GPR160, HES1, HRG, HTR3C, HTR3D, HTR3E, IFT80, IGF2BP2, IL12A, IL1RAP, IQCJ, IQCJ-SCHIP1, KCNMB2, KCNMB3, KLHL24, KLHL6, KNG1, KPNA4, LAMP3, LIPH, LMLN, LPP, LRCH3, LRRC15, LRRC31, LRRC34, LRRIQ4, LSG1, LXN, MAGEF1, MAP3K13, MAP6D1, MASP1, MB21D2, MCCC1, MCF2L2, MECOM, MELTF, MFN1, MFSD1, MRPL47, MUC20, MUC4, MYNN, NAALADL2, NCBP2, NCEH1, NDUFB5, NLGN1, NMD3, NRROS, OPA1, OSTN, OTOL1, P3H2, PAK2, PARL, PCYT1A, PDCD10, PEX5L, PHC3, PIGX, PIGZ, PIK3CA, PLAAT1, PLD1, POLR2H, PPM1L, PPP1R2, PRKCI, PSMD2, PYDC2, RARRES1, RFC4, RNF168, RPL22L1, RPL35A, RPL39L, RTP1, RTP2, RTP4, RUBCN, SAMD7, SCHIP1, SEC62, SENP2, SENP5, SERPINI1, SERPINI2, SI, SKIL, SLC2A2, SLC51A, SLC7A14, SLITRK3, SMC4, SMCO1, SOX2, SPATA16, SPTSSB, SST, ST6GAL1, TBCCD1, TBL1XR1, TFRC, THPO, TM4SF19, TMEM207, TMEM212, TMEM41A, TMEM44, TNFSF10, TNIK, TNK2, TP63, TPRG1, TRA2B, TRIM59, TTC14, UBXN7, USP13, UTS2B, VPS8, VWA5B2, WDR49, WDR53, XXYLT1, YEATS2, ZBBX, ZDHHC19, ZMAT3, ZNF639

Column: 41467_2022_31430_MOESM5_ESM.xlsx-GISTIC2_0-7p22_1
Caption: either had allogeneic stem cell transplants (allo-SCT), or had low tumor purity (<20%) following CD1**3**  Supplementary Data 3
Genes (46): AGMO, AGR2, AGR3, AHR, AIMP2, ANKMY2, ARL4A, BZW2, C1GALT1, CCZ1B, COL28A1, COXFA4, CRPPA, CYTH3, DAGLB, DGKB, EIF2AK1, ETV1, GLCCI1, GRID2IP, HDAC9, ICA1, INTS15, KDELR2, LRRC72, MEOX2, MIOS, NXPH1, PHF14, PMS2, PRPS1L1, RAC1, RPA3, RSPH10B, RSPH10B2, SCIN, SNX13, SOSTDC1, THSD7A, TMEM106B, TSPAN13, USP42, VWDE, ZDHHC4, ZNF12, ZNF853

Column: 41467_2022_31430_MOESM5_ESM.xlsx-GISTIC2_0-1p31_3
Caption: either had allogeneic stem cell transplants (allo-SCT), or had low tumor purity (<20%) following CD1**3**  Supplementary Data 3
Genes (112): ACOT11, AGBL4, ALG6, ANGPTL3, ATG4C, ATPAF1, BEND5, BSND, BTF3L4, C1orf185, C1orf87, C8A, C8B, CC2D1B, CDCP2, CDKN2C, CIMAP2, CMPK1, COA7, CPT2, CYB5R5, CYP2J2, CYP4A11, CYP4A22, CYP4B1, CYP4X1, CYP4Z1, CZIB, DAB1, DHCR24, DIO1, DMBX1, DMRTA2, DMRTB1, DOCK7, ECHDC2, EFCAB14, EFCAB7, ELAVL4, EPS15, FAAH, FAF1, FAM151A, FGGY, FOXD2, FOXD3, FOXE3, FYB2, GLIS1, GPX7, HOOK1, IFT25, ITGB3BP, JUN, KANK4, KNCN, KTI12, L1TD1, LDLRAD1, LRP8, LRRC41, LRRC42, MAGOH, MKNK1, MOB3C, MROH7, MRPL37, MYSM1, NDC1, NFIA, NRDC, NSUN4, OMA1, ORC1, OSBPL9, PARS2, PATJ, PCSK9, PDZK1IP1, PGM1, PLPP3, PODN, PRKAA2, PRPF38A, RAB3B, RNF11, SCP2, SHISAL2A, SLC1A7, SLC5A9, SPATA6, SSBP3, STIL, TACSTD2, TAL1, TCEANC2, TEX38, TM2D1, TMEM59, TMEM61, TTC22, TTC39A, TTC4, TUT4, TXNDC12, UQCRH, USP1, USP24, YIPF1, ZFYVE9, ZYG11A, ZYG11B

Column: 41467_2022_31430_MOESM5_ESM.xlsx-GISTIC2_0-12q21_2
Caption: either had allogeneic stem cell transplants (allo-SCT), or had low tumor purity (<20%) following CD1**3**  Supplementary Data 3
Genes (29): ATXN7L3B, BBS10, CAPS2, CSRP2, E2F7, FAABTP, GLIPR1, GLIPR1L1, GLIPR1L2, KCNC2, KRR1, LGR5, NAP1L1, NAV3, OSBPL8, OTOGL, PAWR, PHLDA1, PPP1R12A, PTPRR, RAB21, SYT1, TBC1D15, THAP2, TPH2, TRHDE, TSPAN8, ZDHHC17, ZFC3H1

Column: 41467_2022_31430_MOESM5_ESM.xlsx-GISTIC2_0-2q31_1
Caption: either had allogeneic stem cell transplants (allo-SCT), or had low tumor purity (<20%) following CD1**3**  Supplementary Data 3
Genes (18): ATF2, ATP5MC3, CDCA7, CHN1, CHRNA1, CIRSR, EVX2, GPR155, HOXD13, LNPK, MAP3K20, OLA1, PDK1, RAPGEF4, SCRN3, SP3, SP9, WIPF1

Column: 41467_2022_31430_MOESM5_ESM.xlsx-GISTIC2_0-4q34_1
Caption: either had allogeneic stem cell transplants (allo-SCT), or had low tumor purity (<20%) following CD1**3**  Supplementary Data 3
Genes (65): AADAT, ACSL1, ADAM29, AGA, ANKRD37, ASB5, CASP3, CBR4, CCDC110, CDKN2AIP, CENPU, CEP44, CFAP96, CFAP97, CLCN3, CLDN22, CLDN24, CYP4V2, DCTD, DUX4, ENPP6, F11, FAM149A, FAT1, FBXO8, FRG1, FRG2, GALNT7, GALNTL6, GLRA3, GPM6A, HAND2, HELT, HMGB2, HPF1, HPGD, ING2, IRF2, KLKB1, LRP2BP, MFAP3L, MTNR1A, NEIL3, NEK1, PDLIM3, PRIMPOL, RWDD4, SAP30, SCRG1, SH3RF1, SLC25A4, SNX25, SORBS2, SPATA4, SPCS3, STOX2, TLR3, TRAPPC11, TRIML1, TRIML2, UFSP2, VEGFC, WDR17, WWC2, ZFP42

Column: 41467_2022_31430_MOESM5_ESM.xlsx-GISTIC2_0-19q13_43
Caption: either had allogeneic stem cell transplants (allo-SCT), or had low tumor purity (<20%) following CD1**3**  Supplementary Data 3
Genes (21): A1BG, CHMP2A, MZF1, RPS5, SLC27A5, TRIM28, UBE2M, ZBTB45, ZNF132, ZNF274, ZNF324, ZNF324B, ZNF329, ZNF446, ZNF497, ZNF544, ZNF584, ZNF8, ZNF837, ZSCAN18, ZSCAN22

Column: 41467_2022_31430_MOESM5_ESM.xlsx-GISTIC2_0-5q34
Caption: either had allogeneic stem cell transplants (allo-SCT), or had low tumor purity (<20%) following CD1**3**  Supplementary Data 3
Genes (38): ADAM19, ADRA1B, ATP10B, C1QTNF2, C5orf52, CCNG1, CCNJL, CLINT1, CYFIP2, EBF1, FABP6, FBLL1, FNDC9, GABRA1, GABRA6, GABRB2, GABRG2, HMMR, IL12B, LSM11, MAT2B, NIPAL4, NUDCD2, PANK3, PTTG1, PWWP2A, RARS1, RNF145, SLIT3, SLU7, SOX30, SPDL1, TENM2, THG1L, TTC1, UBLCP1, WWC1, ZBED8

Column: 41467_2022_31430_MOESM5_ESM.xlsx-GISTIC2_0-6q22_33
Caption: either had allogeneic stem cell transplants (allo-SCT), or had low tumor purity (<20%) following CD1**3**  Supplementary Data 3
Genes (307): ABRACL, ADAT2, ADGB, ADGRB3, ADGRG6, AFG1L, AHI1, AIG1, AK9, AKAP7, AKIRIN2, ALDH8A1, AMD1, ANKRD6, ARFGEF3, ARG1, ARHGAP18, ARMC2, ASCC3, ASF1A, ATG5, B3GAT2, BACH2, BCKDHB, BCLAF1, BEND3, C6orf163, C6orf58, CALHM4, CALHM5, CALHM6, CASP8AP2, CCDC28A, CCN2, CCN6, CCNC, CD109, CD164, CDC40, CDC50A, CDK19, CENPW, CEP162, CEP57L1, CEP85L, CFAP206, CGA, CGAS, CITED2, CLVS2, CNR1, COL10A1, COL12A1, COL19A1, COL9A1, COQ3, COX7A2, CTAGE9, CYB5R4, DCBLD1, DDO, DDX43, DOP1A, DPPA5, DSE, ECHDC1, ECT2L, EEF1A1, ELOVL4, ENPP1, ENPP3, EPB41L2, EPHA7, EPM2A, EYA4, EYS, FABP7, FAM135A, FAM162B, FAM184A, FAM229B, FAXC, FBXL4, FBXO30, FHL5, FIG4, FILIP1, FOXO3, FRK, FUCA2, FUT9, FYN, GABRR1, GABRR2, GJA1, GJA10, GJB7, GOPC, GPR6, GPR63, GPRC6A, GRIK2, GRM1, GTF3C6, HACE1, HBS1L, HDAC2, HDDC2, HEBP2, HECA, HEY2, HINT3, HIVEP2, HMGN3, HS3ST5, HSF2, HTR1B, HTR1E, IBTK, IFNGR1, IL20RA, IL22RA2, IMPG1, IRAK1BP1, KCNQ5, KHDC1, KHDC1L, KHDC3L, KHDRBS2, KIAA0408, KLHL32, KPNA5, L3MBTL3, LAMA2, LAMA4, LCA5, LGSN, LIN28B, LMBRD1, LTV1, LYRM2, MAN1A1, MANEA, MAP3K5, MAP3K7, MAP7, MARCKS, MCHR2, MCM9, MDN1, ME1, MED23, METTL24, MICAL1, MMS22L, MOXD1, MRAP2, MTCL3, MTFR2, MTO1, MTRES1, MYB, MYO6, NCOA7, NDUFAF4, NHSL1, NKAIN2, NMBR, NR2E1, NT5DC1, NT5E, NUS1, OGFRL1, OLIG3, OOEP, OR2A4, ORC3, OSTM1, PBOV1, PDE7B, PDSS2, PERP, PEX3, PEX7, PGM3, PHACTR2, PHF3, PHIP, PKIB, PLAGL1, PLN, PM20D2, PNISR, PNRC1, POPDC1, POPDC3, POU3F2, PPIL6, PRDM1, PRDM13, PREP, PRIM2, PRSS35, PTP4A1, PTPRK, QRSL1, RAB32, RARS2, REPS1, REV3L, RFPL4B, RFX6, RIMS1, RIPPLY2, RNF146, RNF217, RNGTT, ROS1, RPF2, RPS12, RRAGD, RSPH4A, RSPO3, RTN4IP1, RWDD1, RWDD2A, SAMD3, SAMD5, SASH1, SCML4, SDHAF4, SEC63, SENP6, SERINC1, SESN1, SF3B5, SGK1, SH3BGRL2, SHPRH, SIM1, SLC16A10, SLC17A5, SLC18B1, SLC22A16, SLC2A12, SLC35A1, SLC35D3, SLC35F1, SLC60A2, SMAP1, SMIM8, SMPD2, SMPDL3A, SNAP91, SNX14, SNX3, SOBP, SPACA1, SRSF12, STX11, STX7, STXBP5, SUMO4, SYNCRIP, TAAR1, TAAR2, TAAR5, TAAR6, TAAR8, TAAR9, TAB2, TBC1D32, TBPL1, TBX18, TCF21, TENT5A, THEMIS, TMEM200A, TMEM244, TNFAIP3, TPBG, TPD52L1, TRAF3IP2, TRAPPC3L, TRDN, TRMT11, TSPYL1, TSPYL4, TTK, TUBE1, TXLNB, UBE2J1, UBE3D, UFL1, USP45, UST, UTRN, VGLL2, VNN1, VNN2, VTA1, WASF1, ZBTB24, ZC2HC1B, ZC3H12D, ZNF292, ZUP1

Column: 41467_2022_31430_MOESM6_ESM.xlsx-All_fusions_to_report-5_Gene
Caption: three enrolling centers (Supplementary Fig. 1b). The cohort was comprised of 53.3% males and **4**  Supplementary Data 4
Genes (868): AASDHPPT, AATF, ABCB1, ABCD2, ABI3BP, ABL1, ABL2, ACAA1, ACAD9, ACBD6, ACSS1, ADAM19, ADAMTS3, ADGRB3, ADGRE5, ADIPOR1, ADK, AEBP2, AGPS, AGTPBP1, AKAP8L, AKT3, ALDH18A1, ALDOA, AMFR, ANKHD1, ANKLE2, ANKRD13A, ANKRD13D, ANKRD17, ANO6, ANXA1, AP1M1, ARFGEF2, ARHGAP1, ARHGAP27, ARHGAP4, ARHGAP42, ARHGAP45, ARHGEF12, ARID1A, ARID1B, ARL6IP6, ARL8A, ARL8B, ARMC8, ARVCF, ASAP1, ASIC2, ASXL2, ATAD1, ATAD2, ATF1, ATF6, ATM, ATOSA, ATP11B, ATP6V0D1, ATP6V0E1, ATP8B2, ATR, ATRN, ATXN2, B3GALNT2, BABAM2, BAG4, BAX, BCAP31, BCAS3, BCL2L1, BCL2L11, BCORL1, BFAR, BICD1, BIRC3, BLMH, BLNK, BLOC1S5, BLTP2, BNIP1, BOP1, BORCS8, BRAF, BRD1, BRD8, BRF1, BRIP1, BTRC, CA4, CA5B, CACNG6, CADM1, CADPS2, CALM1, CAMSAP2, CAPN2, CARM1, CASP8, CASZ1, CBFA2T2, CBLB, CC2D1B, CCAR1, CCDC117, CCDC25, CCDC82, CCDC85C, CCDC88C, CCM2, CCND1, CCT3, CD38, CD46, CD53, CDC25A, CDC27, CDC5L, CDK14, CDKAL1, CDR2, CDV3, CENPC, CEP350, CEP95, CERS2, CERT1, CHD1, CHD7, CHM, CHMP4B, CHRD, CHSY1, CISD2, CLCA4, CLCN3, CLIP1, CLK3, CLMN, CLOCK, CNGA1, CNOT1, CNOT6L, CNST, CNTN1, CNTN5, COASY, COLGALT1, COMT, COPG1, CPEB4, CPSF1, CRBN, CREB3L2, CREBBP, CRIP1, CRTC3, CSE1L, CSF2RB, CSMD3, CST5, CTNNAL1, CUL3, CUX1, CYLD, CYTH4, DAP, DAPK1, DARS2, DCAF13, DCP1A, DDB1, DDX46, DDX5, DDX6, DENND1A, DENND1B, DENND2C, DENND4A, DENND5B, DEPDC5, DERL1, DFFB, DGKH, DHX15, DIP2A, DIPK1A, DNAH14, DNAH9, DNAJC18, DNM2, DOCK8, DOHH, DOK3, DPP7, DPY19L3, DPY19L4, DST, DTL, DTNB, DYNC1LI2, EFNA5, EFR3A, EGR1, EHBP1, EHBP1L1, EHD4, EIF2AK3, EIF2AK4, EIF3J, ELP3, ENDOD1, EP300, EPC1, EPHA6, EPHX2, EPS15, ERAP1, ERBIN, ERCC6L2, ERGIC1, ERGIC2, ESRP2, ESRRA, ESRRG, ETF1, ETV3, ETV6, EVC2, EXOC4, EXT1, EYA2, FAF1, FAM162A, FAM174C, FAM222B, FANCC, FARP2, FBXL12, FBXL13, FBXL17, FBXO28, FBXW11, FBXW7, FCHSD2, FDXR, FGD4, FHIP1A, FKBP14, FKBP8, FLI1, FNDC3A, FNDC3B, FOCAD, FOXJ3, FOXK2, FOXN3, FOXO1, FREM2, FRMD6, FRYL, FYN, GAB2, GARNL3, GATAD2B, GBE1, GBF1, GCC2, GCN1, GDAP2, GDI2, GGNBP2, GGT7, GIT2, GLCCI1, GLIS3, GLUD1, GMDS, GOLIM4, GOLPH3L, GON4L, GOSR1, GPATCH8, GPBP1, GRHPR, GRIK4, GRIN2A, GRK2, GSK3B, GTF2F1, GTF2H4, HDAC4, HDAC9, HDLBP, HEATR5B, HECA, HEG1, HELZ, HGS, HIF1A, HIRA, HIVEP1, HM13, HNRNPC, HNRNPM, HNRNPUL1, HS2ST1, HSD17B12, HSD17B7, HSP90B1, ICMT, IDH2, IDS, IFI16, IFI44, IFNAR2, IFRD1, IGSF3, IKZF2, IL17RA, IL27RA, IL2RB, IL6R, IL6ST, INVS, IQGAP1, IQGAP2, IQSEC1, IRF4, ITCH, ITGA2, ITGA3, ITGB3BP, ITM2B, ITPKB, ITPR3, JADE1, JADE3, JAK1, JAK2, KANK1, KANSL1, KAT6A, KAT6B, KAT7, KCND3, KCNN3, KCTD10, KDM2A, KDM2B, KDM4B, KDSR, KIAA1958, KIDINS220, KIF16B, KLF12, KLHDC10, KLHL20, KLHL22, KLHL24, KMT2A, KMT5B, KNSTRN, KRI1, KRIT1, L3MBTL2, LAMA2, LARGE1, LARP4B, LCMT1, LDLR, LETM1, LIG1, LIMD1, LIMK2, LIMS1, LIN52, LIN9, LITAF, LMLN, LMNB1, LONP2, LOXL2, LRIG1, LRP5, LRP6, LRRIQ4, LRRK1, LSG1, LTBP1, LTBP3, LUC7L3, LYN, LYST, LZTFL1, MACROD2, MAGI2, MAN1A1, MAP3K12, MAP3K13, MAP3K14, MAP4K4, MAP4K5, MAP7, MAPK13, MAPKAPK2, MAPKAPK5, MARCHF2, MARK3, MARK4, MBD1, MBNL1, MCC, MCM9, MDM4, MDN1, MED13L, MEF2C, MEF2D, MGAT4C, MGRN1, MICU3, MIER2, MIER3, MIMS1, MINK1, MIX23, MKNK1, MKRN1, MLXIP, MORC1, MOV10, MPC2, MPHOSPH9, MPP2, MPRIP, MPZL1, MRE11, MRPL13, MSH3, MSL2, MTAP, MTDH, MTHFD1L, MTMR2, MTMR4, MTREX, MTSS1, MYBBP1A, MYO1D, N4BP2, N4BP2L2, NAA16, NAPB, NBAS, NBEA, NBEAL2, NCOA3, NDUFS4, NEDD9, NEK4, NEK7, NELFA, NEMF, NF1, NFKB1, NFKB2, NFXL1, NGLY1, NKIRAS1, NKTR, NLRC5, NMT1, NOL6, NOTCH2, NPAT, NPM1, NR1D2, NSD1, NSD2, NSD3, NSMCE2, NT5DC3, NUBP1, NUP188, NUP210, NUP214, NUP37, NUP98, NVL, ORC2, OTUD7B, OVOL2, OXR1, P2RX1, P2RX7, PACS1, PACS2, PACSIN2, PAIP1, PANK3, PAPPA2, PARD3, PARN, PARP8, PATZ1, PAX5, PBRM1, PBX3, PCBP2, PCDHA6, PCF11, PDE4A, PDGFRL, PDIA3, PDIA6, PDK1, PDS5A, PDS5B, PDXK, PECAM1, PEDS1, PEX26, PHAX, PHF20, PHF21A, PHF3, PHF5A, PHGDH, PHLDB1, PICALM, PIP4P2, PIP5K1B, PIP5K1C, PISD, PITPNC1, PIWIL4, PKD1L1, PKN2, PLA2G15, PLA2G4A, PLCD3, PLCG2, PLCXD1, PLEKHA7, PLEKHM1, PLK4, PLPP1, PMM2, PMPCB, PNPLA7, POLB, POLR2A, POU2AF1, POU2F2, PPA2, PPARGC1B, PPCDC, PPFIA1, PPFIBP2, PPIL2, PPM1F, PPM1H, PPP3CA, PPP4R3A, PPP6R3, PRDM1, PREP, PRKCA, PRKDC, PRPF6, PRRC2C, PSAP, PSEN2, PSMA7, PSMB4, PSMD1, PSMD11, PSMD13, PSMD14, PSPC1, PTBP1, PTDSS1, PTEN, PTGES3, PTK6, PTPRZ1, PUM1, PUS7, PWWP2A, RAB11A, RAB1A, RAB3GAP2, RAB5A, RAB8A, RABGAP1L, RABIF, RAD54L, RAF1, RALGDS, RALGPS2, RALY, RAPGEF1, RAPGEF2, RARS1, RASA2, RAVER2, RBBP7, RBFOX2, RBL1, RBL2, RBM19, RBM23, RBM25, RBM27, RBM47, RBM8A, RELA, RELT, RFXAP, RHOF, RIC1, RICTOR, RILPL1, RLF, RMDN2, RNASEH1, RND3, RNF11, RNF139, RNF19A, RPA1, RPL36, RPL38, RPL5, RPN1, RPS15A, RPS29, RPTOR, RRAGD, RRM1, RSF1, RSU1, RUFY3, RUNX1, RXYLT1, S100Z, SAMD12, SAMD8, SAMHD1, SAP18, SARNP, SBNO2, SCAF8, SCYL2, SDCCAG8, SDHC, SEC14L1, SEC24A, SECISBP2, SEL1L, SEMA4A, SEMA4D, SENP6, SEPTIN9, SERPINB6, SETBP1, SETD2, SETD3, SETD7, SETD9, SETDB1, SFI1, SFMBT1, SFMBT2, SFPQ, SFXN1, SGSM3, SH3BP5, SH3GLB1, SH3KBP1, SH3PXD2A, SHISA9, SIK2, SIL1, SLAMF1, SLAMF7, SLC20A2, SLC23A2, SLC25A19, SLC25A26, SLC25A38, SLC39A11, SLC44A1, SLC44A2, SLC5A3, SLC71A1, SLCO3A1, SLCO5A1, SLMAP, SMCR8, SMG1, SMURF2, SMYD3, SND1, SNF8, SNRPB, SNTB1, SNX14, SNX29, SOHLH2, SOS1, SOS2, SP140, SPATS2, SPOP, SPTAN1, SRC, SRCAP, SRGAP2, SRP54, SRPK2, SRRM2, SS18, SSBP4, SSR4, ST6GAL1, STAT3, STIM1, STIMATE, STK10, STK4, STRBP, STT3B, STYX, SUB1, SUFU, TAF15, TAFA2, TAFA5, TANC2, TANK, TAOK1, TARS3, TATDN1, TBC1D9, TBCE, TBL1X, TBL1XR1, TCERG1, TCF12, TCF3, TCF4, TENT4B, TENT5C, TEX2, TEX9, TFEB, THAP4, THRAP3, TM2D1, TMED5, TMEM94, TMTC2, TMX2, TNFAIP8, TNFRSF17, TNIP1, TNRC6B, TNS3, TOM1L2, TOR3A, TP53, TPCN2, TPD52, TPPP, TPR, TRA2A, TRAF3, TRIM2, TRIM25, TRIM65, TRIP12, TSG101, TSHZ2, TSLIG3A, TTF1, TTN, TUBB, TXNDC11, TXNDC5, TXNIP, UAP1, UBAP2, UBAP2L, UBE2E1, UBE2G1, UBE2H, UBE2J2, UBE2K, UBE2O, UBE2V1, UBTF, UFD1, UHRF2, UNK, USP15, USP47, USP49, USP6NL, USP7, UTP4, VPS13B, VPS36, VPS37B, VPS39, VPS53, VTA1, WARS1, WDFY3, WDR26, WDR3, WNT5B, WWOX, XBP1, XKR6, XPO1, XRCC4, XRN2, XRRA1, YTHDF2, YTHDF3, YY1AP1, ZBTB20, ZBTB38, ZC3H15, ZC3H18, ZC3H4, ZCCHC7, ZDHHC9, ZEB1, ZFAND3, ZFAT, ZFP64, ZGPAT, ZKSCAN5, ZMYM2, ZMYM5, ZMYM6, ZMYND11, ZMYND8, ZNF200, ZNF251, ZNF267, ZNF276, ZNF333, ZNF34, ZNF394, ZNF426, ZNF507, ZNF605, ZNF608, ZNF624, ZNF670, ZNF672, ZNF804A, ZNF808, ZSWIM6, ZZEF1

Column: 41467_2022_31430_MOESM6_ESM.xlsx-All_fusions_to_report-3_Gene
Caption: three enrolling centers (Supplementary Fig. 1b). The cohort was comprised of 53.3% males and **4**  Supplementary Data 4
Genes (582): ABAT, ABCB1, ABCB4, ABCB9, ABCC12, ABCD2, ACAA1, ACAD10, ACBD6, ACOT12, ACTG1, ACVR1, ADAM11, ADAM19, ADAM32, ADAMTS3, ADCY1, ADCY3, ADK, AEBP2, AK5, AKAP7, ALG12, ALS2CL, ANAPC5, ANHX, ANKFN1, ANKHD1, ANKRD17, ANKRD44, ANKRD55, ANKS1B, ANO1, ANP32B, ANXA6, AP1M2, APOC1, ARHGAP11A, ARHGAP36, ARHGEF12, ARHGEF25, ARID1A, ARID1B, ARMC12, ARMC8, ARMC9, ARPC1A, ASAP1, ASIC2, ATF1, ATM, ATP2A2, ATP2A3, ATP2B4, ATP7B, ATRN, AXDND1, AZU1, BCAR3, BCL11B, BEND5, BIRC6, BLOC1S5, BMAL2, BMP6, BORCS7, BPIFB1, BPIFC, BRAF, BRIP1, BTD, C16orf78, C18orf54, C2orf42, CACNA1E, CAGE1, CALM1, CAMKK1, CAPZA1, CATSPERE, CATSPERZ, CCDC169, CCDC178, CCDC18, CCDC47, CCDC85C, CCND1, CCND2, CCND3, CCNO, CCR1, CCSER1, CD200, CD48, CDC42BPB, CDH13, CDK14, CDK5RAP2, CDKN2A, CDR2, CELF2, CENATAC, CEP128, CEP290, CEPT1, CERS2, CERS4, CES3, CFAP61, CFLAR, CGRRF1, CHD7, CHL1, CHMP4B, CHRDL1, CHRDL2, CHRM3, CIB3, CILK1, CIP2A, CLEC4A, CMYA5, CNNM2, CNOT1, CNOT6L, CNTN4, CNTN5, CNTNAP2, CNTNAP5, CNTROB, COG4, COL14A1, COL21A1, COL22A1, COMT, COPS3, COPS7A, COPS7B, COX10, CPA6, CPOX, CREB3L2, CRIP1, CRLF1, CSDE1, CSF3R, CSMD3, CTDSPL2, CTNNA1, CTSE, CTSS, D2HGDH, DDX10, DDX3X, DEPDC5, DERL1, DGKB, DGKI, DHRS13, DHTKD1, DHX40, DIAPH2, DIPK1A, DLG1, DLG2, DNAH9, DNAJC27, DOCK8, DOT1L, DPF2, DPH7, DTNB, DUS2, DUSP14, DUSP22, DYNC1H1, DYNC2H1, E2F5, EGR1, ELAPOR1, ELF2, ENAM, ENTHD1, EPHA5, ERBB4, ERCC4, ESRP1, ETF1, EVI5, EVPL, EWSR1, EXD1, EXT1, EYA2, EYS, EZH1, F5, FADS2, FADS6, FAF1, FAM120A, FAM168A, FAM184A, FAM193B, FANCI, FBXL13, FBXL17, FBXW11, FBXW4, FCHSD2, FCN1, FCRL3, FHIP1A, FIGNL1, FNDC3B, FNIP2, FOXO1, FOXO3, FOXP1, FOXR1, FREM3, FRS2, GAB3, GABRG3, GABRR2, GALNT11, GDAP2, GIPC2, GLCCI1, GLI1, GLIS2, GLRA1, GMDS, GNAQ, GNG7, GNPTG, GOLGA5, GPATCH1, GRAMD4, GREM2, GSTO1, HACL1, HDAC6, HDLBP, HELZ, HEY1, HIPK2, HS1BP3, HSD17B6, HSDL2, ICA1, IER5, IKBKB, IMPA1, IMPG2, INHBC, INO80D, INSL4, INTS12, INTS4, IPCEF1, IRF4, ITCH, ITGA11, ITIH5, ITM2C, JAK2, JCHAIN, KAT7, KCNB1, KCNH1, KCNH5, KCNH7, KCNMA1, KIF16B, KLF10, KLHL24, KMT2D, KYNU, LARS2, LEMD1, LETM1, LGALS2, LGR4, LGR6, LIFR, LINGO2, LPAR6, LPCAT1, LPCAT2, LRRC2, LRRC31, LTBR, MACIR, MACROD2, MAP3K12, MAP3K14, MARCHF2, MARCHF8, MCPH1, MECOM, MEF2A, MEI1, METTL24, MGAT4C, MGMT, MICALL1, MORC1, MPHOSPH9, MPP2, MPZ, MROH7, MROH9, MSH5, MTA1, MTBP, MTCH2, MTHFD1, MTRF1, MTSS1, MYC, MYCBP2, MYEOV, MYH11, MYH15, MYLK, MYO18B, MYO19, MYOT, MYOZ1, NAA60, NBEA, NCOA1, NCOA3, NCOA5, NDUFAF1, NDUFB9, NDUFS2, NEIL1, NFATC1, NFATC3, NFKB1, NKPD1, NLK, NMT1, NOTCH2, NOTCH3, NR3C1, NRAS, NREP, NRG1, NRG2, NSD2, NSD3, NSG2, NSMCE1, NSMCE2, NSUN7, NT5M, NUBPL, NUP210, NUP210L, NUP93, ODAD1, ODF2L, OPCML, OR2C1, OR6P1, OSBPL2, OSMR, OTUD7A, PABPC1L, PACS2, PALM, PARD6G, PARP1, PBXIP1, PCSK6, PDC, PDE1C, PDGFRA, PDIA5, PHC1, PHGDH, PID1, PIGG, PIK3CA, PIK3CD, PISD, PKD1L1, PKIB, PLA2G4A, PLA2G4E, PLA2G6, PLAG1, PLCE1, PLCXD1, PLEC, PLEKHA5, PLEKHA7, PMF1, POLA2, POLN, POLR1A, POLR3K, POMGNT2, POU2F3, PPA2, PPFIA1, PPM1H, PPP1R12B, PPP2R3A, PPP3R2, PPP4R3A, PPP6R3, PPWD1, PRDM10, PRDX1, PRKCA, PRPH, PSMC3IP, PSMG4, PTK2B, PTPRO, RAB44, RABGAP1L, RALGPS1, RANBP17, RAPGEF1, RBFOX2, RBM39, RBPMS2, RETREG3, RFC1, RFX3, RGS4, RHOT1, RIC1, RILPL1, RNF114, RNF125, RNF139, RNF157, RNF180, RPL35, RPL39L, RPS14, RPS3, RRAGB, RRP1B, RSF1, RSRC1, RTP1, RUNDC3A, RUNDC3B, RUNX1, S100A1, SAMD10, SAMD5, SCAMP2, SCCPDH, SCP2, SEC24A, SEMA3C, SETD9, SFI1, SFPQ, SH3KBP1, SIAH1, SIK1, SLA2, SLC25A19, SLC35A3, SLC35F3, SLC39A11, SLC6A9, SMARCA5, SMC1B, SMIM14, SMYD3, SND1, SNRPA1, SNRPF, SNTG1, SNU13, SOS1, SOX2, SOX30, SP2, SPAG16, SPDYE17, SPECC1, SPIDR, SPINT2, SPRR2G, SRGAP2C, SSBP2, SSH2, ST6GALNAC3, STAG2, STEAP1B, STT3B, STX3, STX8, SUB1, SUPT16H, SYK, SYT12, SYT9, TAC4, TACC1, TAF15, TANC2, TASOR2, TBC1D13, TBC1D31, TBCD, TBCEL, TBL1XR1, TCF3, TCL1A, TENT5C, TIGD4, TKT, TLE6, TMCO6, TMEM116, TMPRSS9, TMUB2, TNFRSF13B, TNFRSF17, TNIK, TNKS, TNR, TNRC6C, TOP2B, TPR, TRIB1, TRPC6, TSEN54, TSNARE1, TSPAN11, TTC21A, TTC28, TTLL1, TTLL7, TUBB4B, TXLNB, TXNDC5, UBE2D2, UBE2L3, UBE2M, UBN2, UBP1, UBR4, UBTF, UMAD1, USP49, UTRN, VAT1L, VIM, VPS13B, VPS37B, WASF3, WDR33, WRAP73, WWOX, XPO6, YPEL5, ZBTB11, ZDHHC17, ZDHHC7, ZER1, ZFP36L1, ZFP64, ZNF19, ZNF346, ZNF502, ZNF507, ZNF611, ZSCAN32, ZWILCH

Column: 41467_2022_31430_MOESM7_ESM.xlsx-Sheet1-gene
Caption: explicitly assigning them zero weights. Genes with top coefficients were included in Supplementary Data **5**  Supplementary Data 5
Genes (67): ABCB4, ASCL1, ATM, BLM, BMI1, BRD4, BRPF3, BTG2, CRBN, CREBBP, CUL4B, CYP2D6, DAXX, ELF2, ELK3, EP300, EPHA7, ESR1, FGFR3, FLCN, HCK, HDAC3, HR, IL12RB2, IL6ST, IL9R, IRF4, JMJD1C, KDM6A, KDR, LGR6, MAOA, MAPK3, MUTYH, NBN, NEK6, NFIB, NFIC, NFIX, NTRK1, NUTM2B, NUTM2F, PAX8, PDGFRB, PIK3C3, PLK3, PRDM1, PRDM11, PRKCI, PRPF6, PSIP1, RARA, ROR2, RYK, SPOP, STAT2, TAF1, TLR9, TP53, TRIM24, U2AF2, UHRF1, USP9X, WNT7A, XIRP2, YWHAB, ZNF607
